Paper: PMC11682125
Source: Rummagene, which extracts columns of genes from supplementary tables. Genes are given as human symbols even where the study used another organism, and not in the table's order.

Column: 41598_2024_Article_82770.nxml-Table_2-Unnamed_0
Genes (20): CD44, CDKN1A, CEMIP2, CHIC2, EIF4A1, ELL2, FOSL2, IL33R, JUNB, MAFF, MEDAG, MIDN, MT2A, S100A8, S100A9, SERPINE1, SOCS3, STC1, STK17A, VMP1

Column: 41598_2024_Article_82770.nxml-Table_2-Downregulated
Genes (19): ARHGAP40, CCDC8, CCNJL, CD38, DISP1, DPF3, ESRRB, HAND2, KLHL31, KY, NLRX1, RNF207, SMO, SPEG, SYNPO2L, TBX5, TPPP, UBE2O, ZMYM3

Column: 41598_2024_Article_82770.nxml-Table_3-Gene
Genes (6): COX10, MAPK4, MYO3A, QSOX1, SLC26A3, TMEM135

Column: 41598_2024_82770_MOESM2_ESM.docx-3-Gene
Genes (9): CD200, CX3CL1, CXCL10, MATCAP1, RALGDS, RASD2, RP1L1, SLC16A3, SLCO4A1
